Paper: PMC7426264
Source: Rummagene, which extracts columns of genes from supplementary tables. Genes are given as human symbols even where the study used another organism, and not in the table's order.

Column: 41388_2020_Article_1385.nxml--Gene
Caption: CD44CDH1CDH2CDH3CTGFCYR61DDR2DSC1EGFRENGHPRT1JAG1KRT18NECTIN3PLAURPS18TNS3
Genes (17): CCN2, CDH2, KRT18, CD44, EGFR, NECTIN3, CDH3, RPS18, CDH1, JAG1, PLAU, TNS3, ENG, DDR2, DSC1, HPRT1, CCN1
